Paper: PMC5958138
Gene lists read by software from the paper's tables and supplementary files (Rummagene). Names were converted to human gene symbols, whatever the organism studied; row order is not kept.

Column: 41598_2018_25150_MOESM3_ESM.xlsx-List_of_Senescence_Regulated-Gene_Name
Caption: Supplementary Dataset 2
Genes (64): ARHGEF2, BAZ1B, CADM4, CHP1, CKAP4, CTNNA1, CTNNB1, CTNND1, DEK, ENAH, EPB41L3, ETF1, GLRX, GNL2, H1-0, H1-1, H1-10, H1-2, H1-4, HMGB1, HMGB2, HMGB3, HP1BP3, HRAS, ITGA3, KIF4A, LMCD1, LMNB1, LRP1, MRE11, MSN, MVP, NCAPD2, NUMA1, PACSIN3, PALLD, PDS5A, PLXNB2, PMPCA, PPP1R13L, PSIP1, PTK7, PTRH2, PVR, RBM4, REEP5, RFC1, RSF1, SCRIB, SEPTIN11, SMC1A, SMC3, SMTN, SNRNP70, SPTAN1, SPTBN1, STAU2, TBL2, TMPO, TRMT10C, UBTF, UPP1, UTRN, WFS1

Column: 41598_2018_25150_MOESM3_ESM.xlsx-Quantified_Proteome-Gene_Name
Caption: Supplementary Dataset 2
Genes (1543): AARS1, AARSD1, AATF, ABCD3, ABCE1, ABCF1, ABI1, ABLIM1, ACAA1, ACAA2, ACADM, ACADVL, ACAT1, ACAT2, ACIN1, ACLY, ACO1, ACO2, ACOT1, ACP1, ACSL3, ACTA1, ACTB, ACTN1, ACTN4, ACTR2, ACTR3, ADAR, ADH5, ADRM1, ADSL, AFDN, AFG3L2, AGPS, AHCTF1, AHCY, AHNAK, AHNAK2, AHSA1, AIFM1, AIMP1, AIMP2, AIP, AK4, AKAP8, ALCAM, ALDH18A1, ALDH1B1, ALDH2, ALDH9A1, ALDOA, ALYREF, ANLN, ANP32A, ANP32E, ANXA1, ANXA2, ANXA5, ANXA6, AP1M1, AP2A1, AP2B1, AP2M1, APEX1, API5, APMAP, ARCN1, ARFGAP1, ARFGAP2, ARFGAP3, ARGLU1, ARHGDIA, ARHGEF1, ARHGEF2, ARID1A, ARL8B, ARPC1B, ARPC2, ARPC3, ARPC4, ARPC5, ASNS, ASPH, ATAD1, ATAD2, ATAD3A, ATIC, ATL2, ATL3, ATP1A1, ATP1B1, ATP1B3, ATP2A2, ATP2B1, ATP5F1A, ATP5F1B, ATP5F1C, ATP5F1D, ATP5F1E, ATP5ME, ATP5MF, ATP5MG, ATP5PB, ATP5PD, ATP5PF, ATP5PO, ATP6V1E1, ATP6V1G1, ATXN10, ATXN2, ATXN2L, B2M, BAG2, BAG3, BAG6, BAIAP2, BANF1, BAX, BAZ1A, BAZ1B, BCAP31, BCAS2, BCLAF1, BMS1, BOP1, BPNT2, BRD4, BRIX1, BRK1, BSG, BTF3, BUB3, BUD31, BYSL, BZW1, BZW2, C1QBP, CACYBP, CAD, CADM4, CALD1, CALM1, CALR, CALU, CAMK2D, CAND1, CANX, CAP1, CAPN1, CAPN2, CAPNS1, CAPRIN1, CAPZA1, CAPZB, CAV1, CAVIN1, CBFB, CBX3, CBX5, CCAR2, CCDC12, CCDC124, CCDC137, CCDC47, CCDC51, CCDC86, CCN1, CCT2, CCT3, CCT4, CCT5, CCT6A, CCT7, CCT8, CD151, CD2AP, CD2BP2, CD40, CD44, CD59, CD9, CDC37, CDC42, CDC50A, CDC5L, CDC73, CDK1, CDV3, CEBPZ, CELF1, CENPF, CFL1, CFL2, CHCHD2, CHCHD3, CHCHD6, CHD1, CHD4, CHERP, CHMP1A, CHMP2B, CHMP4B, CHORDC1, CHP1, CHTOP, CIP2A, CIRBP, CIT, CKAP4, CKAP5, CLCC1, CLIC1, CLIC4, CLINT1, CLPB, CLPP, CLPTM1, CLPX, CLTA, CLTB, CLTC, CNN2, CNN3, CNOT12, CNP, CNPY2, COA3, COLGALT1, COMT, COPA, COPB1, COPB2, COPG1, COPS3, COPS4, COPS8, CORO1B, CORO1C, COTL1, COX20, COX4I1, COX5A, COX5B, COX6C, COX7A2L, COX7C, CPNE3, CPOX, CPSF1, CPSF6, CPSF7, CRTAP, CS, CSDE1, CSE1L, CSNK2A1, CSNK2B, CSRP1, CSTF2, CTNNA1, CTNNB1, CTNNBL1, CTNND1, CTPS1, CTSB, CTTN, CTTNBP2NL, CYB5A, CYB5R3, CYC1, CYCS, CYFIP1, CYRIB, DAP, DAP3, DARS1, DBN1, DBNL, DCAF13, DCTN1, DCTN2, DCTN3, DDB1, DDOST, DDX1, DDX10, DDX17, DDX18, DDX19A, DDX21, DDX23, DDX24, DDX27, DDX39A, DDX39B, DDX3X, DDX42, DDX46, DDX47, DDX5, DDX50, DDX52, DDX54, DDX56, DDX6, DECR1, DEK, DENR, DHRS2, DHRS7, DHX15, DHX16, DHX29, DHX30, DHX9, DIDO1, DIMT1, DIS3, DKC1, DLAT, DLD, DLGAP5, DLST, DNAJA1, DNAJA2, DNAJA3, DNAJB1, DNAJB11, DNAJB12, DNAJC10, DNAJC2, DNAJC7, DNAJC8, DNAJC9, DNM1L, DNMT1, DNTTIP2, DPF2, DPY30, DPYSL2, DPYSL3, DR1, DRG1, DST, DSTN, DYNC1H1, DYNC1I2, DYNC1LI1, DYNC1LI2, DYNLRB1, EBNA1BP2, ECE1, ECHS1, ECI1, EDC4, EDF1, EEF1A1, EEF1B2, EEF1D, EEF1G, EEF2, EFTUD2, EHBP1L1, EHD1, EHD4, EIF1, EIF1AX, EIF2A, EIF2AK2, EIF2B3, EIF2B4, EIF2S1, EIF2S2, EIF2S3, EIF3A, EIF3B, EIF3C, EIF3D, EIF3E, EIF3F, EIF3G, EIF3H, EIF3I, EIF3J, EIF3K, EIF3L, EIF4A1, EIF4A3, EIF4B, EIF4E, EIF4G1, EIF4G2, EIF4H, EIF5, EIF5A, EIF5B, EIF6, ELAVL1, ELOB, ELOC, EMC1, EMC2, EMC7, EMD, EMG1, EML4, ENAH, ENO1, ENY2, EPB41L2, EPB41L3, EPHA2, EPRS1, ERAL1, ERGIC3, ERH, ERLIN1, ERO1A, ERP29, ERP44, ESF1, ESYT1, ETF1, ETFA, ETFB, ETHE1, EXOSC10, EZHIP, EZR, FABP5, FADS2, FAF2, FAM120A, FAM3C, FAR1, FARSB, FASN, FASTKD4, FBL, FDXR, FEN1, FERMT2, FH, FHL1, FHOD1, FIP1L1, FKBP10, FKBP2, FKBP3, FKBP4, FKBP8, FLII, FLNA, FLNB, FLNC, FLOT1, FLOT2, FMR1, FSCN1, FTSJ3, FUBP1, FUBP3, FUS, FXR1, G3BP1, G3BP2, G6PD, GADD45GIP1, GALK1, GALNT2, GANAB, GAPDH, GAR1, GART, GATAD2A, GATAD2B, GCN1, GDI2, GEMIN5, GFPT1, GIGYF2, GLG1, GLRX, GLS, GLUD1, GMFB, GMPS, GNA11, GNAI2, GNAI3, GNAS, GNB1, GNB2, GNG12, GNG5, GNL2, GNL3, GOLGB1, GOLIM4, GOT2, GPD2, GPI, GPS1, GPX8, GRB2, GRHPR, GRN, GRSF1, GSN, GSPT1, GSTO1, GTPBP4, H1-0, H1-1, H1-10, H1-2, H1-4, H2AC14, H2AC6, H2AX, H2AZ2, H3C15, H4C1, HADHA, HADHB, HARS1, HCFC1, HDAC2, HDGF, HDLBP, HEATR1, HGS, HIP1R, HK1, HK2, HLA-A, HLA-B, HMGA1, HMGA2, HMGB1, HMGB2, HMGB3, HMGN1, HMGN2, HMGN4, HMOX2, HNRNPA0, HNRNPA1, HNRNPA2B1, HNRNPA3, HNRNPAB, HNRNPC, HNRNPD, HNRNPDL, HNRNPF, HNRNPH1, HNRNPH2, HNRNPH3, HNRNPK, HNRNPL, HNRNPM, HNRNPR, HNRNPU, HNRNPUL1, HNRNPUL2, HP1BP3, HRAS, HSD17B10, HSD17B4, HSP90AA1, HSP90AB1, HSP90B1, HSPA13, HSPA14, HSPA1A, HSPA4, HSPA5, HSPA8, HSPA9, HSPB1, HSPD1, HSPE1, HSPH1, HUWE1, HYOU1, IARS1, IARS2, IDH1, IDH3A, IDH3B, IFI16, IGF2BP2, IGF2R, IK, IKBIP, ILF2, ILF3, ILK, ILKAP, IMMT, IMPDH2, IPO4, IPO5, IPO7, IQGAP1, IST1, ITGA2, ITGA3, ITGA5, ITGA6, ITGAV, ITGB1, JAKMIP1, KGD4, KHDRBS1, KHDRBS3, KHSRP, KIF23, KIF2A, KIF2C, KIF4A, KIF5B, KLC1, KLC2, KPNA2, KPNB1, KRI1, KRT18, KTN1, LAMB3, LAMC1, LAMC2, LAMP1, LAMTOR1, LARP1, LARP4, LARS1, LASP1, LBR, LDHA, LDHB, LEMD2, LETM1, LGALS1, LGALS3, LIG3, LIMA1, LIN7C, LMAN1, LMAN2, LMCD1, LMNA, LMNB1, LMNB2, LONP1, LPP, LRP1, LRPAP1, LRPPRC, LRRC47, LRRC59, LRRFIP2, LSM12, LSM14B, LSM4, LUC7L2, LUC7L3, LUZP1, LYPLA2, M6PR, MACROH2A1, MAGEA4, MAGEB2, MAGED2, MAGOHB, MANF, MAP1B, MAP1S, MAP4, MAP4K4, MAP7D1, MAPK1, MAPRE1, MATR3, MBNL1, MCAM, MCM2, MCM3, MCM4, MCM5, MCM6, MCM7, MCRIP1, MDC1, MDH1, MDH2, MESD, MFAP1, MIA3, MIF, MKI67, MLEC, MOGS, MORF4L1, MPHOSPH10, MPRIP, MRC2, MRE11, MRPL11, MRPL12, MRPL13, MRPL14, MRPL15, MRPL17, MRPL19, MRPL2, MRPL24, MRPL27, MRPL4, MRPL40, MRPL43, MRPL46, MRPL47, MRPL48, MRPL49, MRPL51, MRPL53, MRPL57, MRPL58, MRPS11, MRPS15, MRPS18A, MRPS18B, MRPS2, MRPS21, MRPS22, MRPS23, MRPS25, MRPS26, MRPS28, MRPS31, MRPS34, MRPS35, MRPS5, MRPS6, MRPS7, MRPS9, MRTO4, MSH2, MSH6, MSN, MT-CO2, MTA2, MTCH2, MTDH, MTHFD1, MTHFD1L, MTHFD2, MTREX, MVP, MYBBP1A, MYCBP, MYEF2, MYH10, MYH9, MYL12A, MYL3, MYL6, MYO18A, MYO1B, MYO1C, MYOF, NAA10, NACA, NAP1L1, NAP1L4, NAPG, NARS1, NASP, NAT10, NCAPD2, NCAPH, NCBP3, NCEH1, NCKAP1, NCLN, NCOA5, NCOR2, NDC80, NDUFA10, NDUFA2, NDUFA5, NDUFA7, NDUFA8, NDUFAF2, NDUFB10, NDUFB4, NDUFB7, NDUFS1, NDUFS3, NDUFS5, NDUFS6, NDUFS8, NDUFV1, NDUFV2, NDUFV3, NECTIN2, NES, NEXN, NF2, NGDN, NHERF1, NHERF2, NIFK, NKRF, NME2, NMT1, NNMT, NNT, NOC2L, NOC3L, NOL10, NOL6, NOL7, NOLC1, NOMO1, NONO, NOP10, NOP14, NOP16, NOP2, NOP53, NOP56, NOP58, NOSIP, NPM1, NPM3, NPTN, NSA2, NSDHL, NSF, NSUN2, NTPCR, NUCB1, NUCB2, NUCKS1, NUCLEOLIN, NUFIP2, NUMA1, NUP107, NUP153, NUP205, NUP214, NUP35, NUP50, NUP88, NUP93, NUP98, NXF1, OCIAD1, OCIAD2, OGDH, OPA1, P3H1, P4HA1, P4HA2, P4HB, PA2G4, PABPC1, PABPC4, PABPN1, PACSIN2, PACSIN3, PAF1, PAICS, PAK4, PALLD, PALM2AKAP2, PARK7, PARP1, PCBP1, PCBP2, PCK2, PCNA, PDAP1, PDCD11, PDCD5, PDCD6IP, PDE12, PDHA1, PDHB, PDHX, PDIA3, PDIA4, PDIA6, PDLIM4, PDLIM5, PDLIM7, PDS5A, PDS5B, PELP1, PES1, PEX14, PFDN2, PFDN6, PFKP, PFN1, PGAM1, PGAM5, PGD, PGK1, PGRMC1, PGRMC2, PHB1, PHB2, PHF5A, PHF6, PHGDH, PHIP, PHLDB1, PICALM, PIGT, PIN4, PITPNB, PKM, PLAA, PLEC, PLIN3, PLOD1, PLOD2, PLOD3, PLRG1, PLS3, PLXNB2, PMPCA, PMPCB, PNN, PNPT1, PODXL, POLDIP3, POLR1C, POLR1E, POLR1G, POLR2A, POLR2B, POLR2E, POR, PPHLN1, PPIA, PPIB, PPID, PPIF, PPIG, PPM1G, PPP1CA, PPP1R10, PPP1R12A, PPP1R13L, PPP1R18, PPP1R9B, PPP2R1A, PPP2R5D, PPP2R5E, PQBP1, PRAF2, PRDX1, PRDX2, PRDX3, PRDX4, PRDX5, PRDX6, PREB, PRKAA1, PRKAR2A, PRKCSH, PRKDC, PRNP, PRP4K, PRPF19, PRPF3, PRPF4, PRPF40A, PRPF6, PRPF8, PRRC2A, PRRC2C, PSAP, PSIP1, PSMA1, PSMA3, PSMA4, PSMA5, PSMA6, PSMA7, PSMB6, PSMC1, PSMC2, PSMC3, PSMC4, PSMC5, PSMC6, PSMD1, PSMD11, PSMD12, PSMD13, PSMD14, PSMD2, PSMD3, PSMD6, PSMD7, PSMD9, PSPC1, PTBP1, PTGES3, PTK7, PTMA, PTPN1, PTPN11, PTRH2, PUF60, PURB, PVR, PYCR1, PYCR2, PYCR3, QKI, RAB10, RAB11B, RAB13, RAB14, RAB18, RAB1A, RAB1B, RAB21, RAB2A, RAB35, RAB5C, RAB6A, RAB7A, RAC2, RACGAP1, RACK1, RAD21, RAD50, RAI14, RALA, RALY, RAN, RANBP1, RANBP2, RANGAP1, RAP1B, RARS1, RAVER1, RBBP4, RBBP7, RBM14, RBM15, RBM17, RBM19, RBM22, RBM25, RBM26, RBM28, RBM3, RBM39, RBM4, RBM7, RBM8A, RBMS1, RBMX, RBMXL1, RCC1, RCC2, RCN1, RCN2, RCN3, RDH11, RDH14, RDX, RECQL, REEP5, REPS1, RFC1, RFC2, RFC4, RHOA, RHOC, RHOG, RNF2, RNH1, RNMT, RNPS1, RPF2, RPL10, RPL10A, RPL11, RPL12, RPL13, RPL13A, RPL14, RPL15, RPL17, RPL18, RPL18A, RPL19, RPL21, RPL22, RPL23, RPL23A, RPL24, RPL26, RPL27, RPL27A, RPL28, RPL29, RPL3, RPL30, RPL31, RPL32, RPL34, RPL35, RPL35A, RPL36, RPL36A, RPL37A, RPL38, RPL4, RPL5, RPL6, RPL7, RPL7A, RPL7L1, RPL8, RPL9, RPLP0, RPLP1, RPLP2, RPN1, RPN2, RPRD1B, RPS10, RPS11, RPS12, RPS13, RPS14, RPS15, RPS15A, RPS16, RPS17, RPS18, RPS19, RPS2, RPS20, RPS21, RPS23, RPS24, RPS25, RPS26, RPS27, RPS27A, RPS27L, RPS28, RPS3, RPS3A, RPS4X, RPS5, RPS6, RPS7, RPS8, RPS9, RPSA, RRAS, RRBP1, RRP1, RRP12, RRP15, RRP1B, RRP9, RRS1, RSF1, RSL1D1, RTCB, RTN4, RTRAF, RUVBL1, RUVBL2, S100A10, S100A16, SAE1, SAFB, SAFB2, SAP130, SAP18, SARNP, SART1, SART3, SBDS, SCAMP2, SCAMP3, SCARB2, SCFD1, SCP2, SCRIB, SDCBP, SDF2L1, SDF4, SDHA, SDHB, SEC13, SEC16A, SEC22B, SEC23A, SEC24C, SEC31A, SEC62, SEC63, SEPTIN11, SERBP1, SERF2, SERPINH1, SET, SF1, SF3A1, SF3A2, SF3A3, SF3B1, SF3B2, SF3B3, SF3B5, SFN, SFPQ, SFXN1, SFXN3, SH3KBP1, SH3PXD2B, SHMT2, SIN3A, SLAIN2, SLC12A2, SLC16A1, SLC1A5, SLC25A13, SLC25A24, SLC25A3, SLC25A5, SLC25A6, SLC27A4, SLC2A1, SLC39A14, SLC3A2, SLC7A5, SLIRP, SLTM, SLX9, SMARCA4, SMARCA5, SMARCC1, SMARCC2, SMARCD2, SMARCE1, SMC1A, SMC2, SMC3, SMC4, SMCHD1, SMTN, SMU1, SNAP23, SNAP29, SND1, SNRNP200, SNRNP40, SNRNP70, SNRPA, SNRPA1, SNRPB, SNRPC, SNRPD1, SNRPD2, SNRPD3, SNRPE, SNRPF, SNRPG, SNTB2, SNU13, SNW1, SOD1, SON, SPARC, SPATS2L, SPCS2, SPECC1L, SPTAN1, SPTBN1, SQSTM1, SREK1, SRFBP1, SRI, SRP14, SRP19, SRP54, SRP68, SRP72, SRP9, SRPK1, SRPRA, SRPRB, SRRM1, SRRM2, SRRT, SRSF1, SRSF10, SRSF11, SRSF2, SRSF3, SRSF4, SRSF5, SRSF6, SRSF7, SRSF9, SSB, SSBP1, SSR1, SSR3, SSR4, SSRP1, ST13, STAM, STAM2, STAT1, STAU1, STAU2, STIP1, STK10, STMN1, STOM, STOML2, STRAP, STT3B, STUB1, STX12, STX4, STX5, STX7, SUB1, SUCLG1, SUCLG2, SUGT1, SUMF2, SUMO1, SUMO2, SUPT16H, SUPV3L1, SURF6, SYNCRIP, SYNJ2BP, SYNPO, TAF15, TAGLN2, TARDBP, TARS1, TBCB, TBL2, TBL3, TCEA1, TCERG1, TCOF1, TCP1, TFAM, TFRC, TGIF2LX, TGM2, THRAP3, THYN1, TIAL1, TIMM10, TIMM13, TIMM44, TIMM50, TIMM8A, TIMM9, TJP1, TJP2, TKT, TLN1, TMA7, TMCO1, TMED10, TMED4, TMED9, TMEM109, TMEM214, TMEM41B, TMEM43, TMOD3, TMPO, TMSB10, TMSB4X, TMX1, TMX2, TMX3, TNPO1, TOMM20, TOMM22, TOMM34, TOMM40, TOMM5, TOMM6, TOMM70, TOP1, TOP2A, TOP2B, TOR1AIP1, TOR1AIP2, TOX4, TP53BP1, TPI1, TPM3, TPR, TPST2, TPT1, TPX2, TRA2A, TRA2B, TRAP1, TRIM25, TRIM28, TRIP12, TRMT1, TRMT10C, TSFM, TSLIG3A, TSLIG3B, TUBA1C, TUBA3C, TUBB, TUBB2B, TUBB3, TUBB4B, TUBB6, TUFM, TXLNA, TXNDC17, TXNDC5, U2AF1, U2AF2, U2SURP, UBA1, UBA2, UBAP2, UBAP2L, UBE2I, UBE2M, UBR4, UBTF, UBXN1, UFD1, UFL1, UGDH, UGGT1, UMPS, UNC45A, UPF1, UPP1, UQCRB, UQCRC1, UQCRC2, UQCRFS1, UQCRH, USO1, USP10, USP5, USP9X, UTP11, UTP14A, UTP15, UTP18, UTP20, UTP3, UTP4, UTP6, UTRN, VAMP3, VAPA, VAPB, VARS1, VASP, VAT1, VCL, VCP, VDAC1, VDAC2, VDAC3, VIM, VPS35, VRK1, VTA1, VTI1B, WASF2, WBP11, WDR1, WDR3, WDR36, WDR43, WDR46, WDR5, WFS1, WNK1, XPO1, XPO5, XRCC1, XRCC5, XRCC6, XRN2, YARS1, YBX1, YBX3, YES1, YLPM1, YME1L1, YTHDC1, YTHDF2, YTHDF3, YWHAB, YWHAE, YWHAG, YWHAH, YWHAQ, YWHAZ, ZC3H11A, ZC3H14, ZC3H15, ZC3H18, ZC3H4, ZC3HAV1, ZFR, ZMPSTE24, ZNF185, ZNF326, ZNF638, ZW10, ZYX

Column: 41598_2018_Article_25150.nxml--Gene
Caption: Out of the 244 SUMO sites identified (Supplementary Data S**1**)  List of SUMO Sites Regulated by SenescenceHSPA5ACTBBRIX1NAB1PMLBHLHE40EXOSC10MYO1BSUMO3SUMO2SP100UBE2I/UBC9MORC3ZMYM4SAFB2GLYR1TRIM28HDAC1SYMPKZNF646CSTF2XPCBCL11A
Genes (15): ACTB, BCL11A, BHLHE40, BRIX1, CSTF2, EXOSC10, HSPA5, MYO1B, NAB1, SAFB2, SYMPK, TRIM28, XPC, ZMYM4, ZNF646

Column: 41598_2018_25150_MOESM2_ESM.xlsx-SUMO_Sites_Identified-Gene_Name
Caption: Out of the 244 SUMO sites identified (Supplementary Data **S1**)  Supplementary Dataset 1
Genes (151): ACIN1, ACTB, ARID4B, BCL11A, BCL11B, BCLAF1, BEND3, BHLHE40, BMS1, BRD8, BRIX1, BRMS1L, C5orf24, CAVIN1, CCNL1, CDK11B, CDKL2, CENPC, CENPH, CHMP4B, CSTF2, DDX39B, DDX5, DZIP3, EBNA1BP2, EGR1, ESRRA, ETV6, EXOSC10, FAM111B, FLNA, FLYWCH1, GLYR1, H2AC14, H2AC21, H2AX, H2BC14, H2BC15, H2BC5, H2BC9, H3C15, H4C1, HDAC1, HMBOX1, HNRNPC, HNRNPM, HNRNPR, HNRNPUL1, HSPA5, JAKMIP2, JUNB, KDM2B, KDM5B, L3MBTL2, LMNA, LMNB1, MACROH2A1, MAF, MAFK, MBD1, MIS18BP1, MOCOS, MORC3, MYBBP1A, MYO1B, NAB1, NFIL3, NHP2, NOP56, NOP58, NPM1, NSMCE2, PBRM1, PHIP, PML, PNN, PNPLA8, POLR1G, POLR3D, PRDM1, PRDM15, PRP4K, RANGAP1, RLF, RPL26, RPL27A, RPS4X, RREB1, RSF1, RSL1D1, SAE1, SAFB2, SAP130, SAP18, SART1, SATB2, SF3B1, SLAMF7, SMARCA1, SMARCC2, SNIP1, SP100, SP3, SPANXC, SPATA24, SUMO1, SUMO2, SUMO3, SYMPK, TCF20, TERF2, TERF2IP, THOC1, TINF2, TOP1, TOP2A, TP53BP1, TRIM28, TRPS1, TRRAP, UBA52, UBE2I, WDR3, WDR43, WDR5, WIZ, XPC, ZBTB1, ZBTB2, ZBTB20, ZBTB38, ZBTB9, ZEB1, ZFP1, ZHX1, ZMYM4, ZMYND11, ZMYND8, ZNF106, ZNF148, ZNF263, ZNF280C, ZNF296, ZNF444, ZNF445, ZNF462, ZNF644, ZNF646, ZNF689, ZNF800, ZNF827
